Paper: PMC11340186
Gene lists read by software from the paper's tables and supplementary files (Rummagene). Names were converted to human gene symbols, whatever the organism studied; row order is not kept.

Column: 12943_2024_1959_MOESM2_ESM.xlsx-Table_S2-Table_S2_Mutation_target_regions; 12943_2024_1959_MOESM2_ESM.xlsx-Table_S3-Unnamed_3
Genes (7): PIK3CA, FBXW7, TP53, KRAS, APC, ACVR2A, BRAF
